Source: Rummagene, which extracts columns of genes from supplementary tables. Genes are given as human symbols even where the study used another organism, and not in the table's order.

Genes (7): BICD1, CAVIN1, DCTD, EFEMP2, FBXO17, MEOX2, PDPN
Column: 41598_2017_Article_11962.nxml--Symbol
Caption: encoding critical enzyme in genetic material synthesis was among the 7 filtered genes (Table **2**)  The 7 filtered genes through gene expression and methylation AnalysesEFEMP2FBXO17PDPNBICD1DCTDPTRFMEOX2

Paper: PMC5599690
